Paper: PMC10036105
Gene lists read by software from the paper's tables and supplementary files (Rummagene). Names were converted to human gene symbols, whatever the organism studied; row order is not kept.

Column: rrac091.nxml--Unnamed_0
Caption: analyzed, the top 10 most upregulated genes in degron (++) cells are shown in **Table 1**  Gene list that is upregulated in degron (++) cellsMMP12COL4A4TMPRSS3TMEM125STEAP4KRT13TJP3TNFRSF11BPSG5MUC16
Genes (9): PSG5, MMP12, COL4A4, TMPRSS3, TNFRSF11B, STEAP4, MUC16, TMEM125, TJP3
